Source: Rummagene, which extracts columns of genes from supplementary tables. Genes are given as human symbols even where the study used another organism, and not in the table's order.

Genes (24): SLC6A4, CTTNBP2, COL12A1, SYNE1, ATE1, TAS1R3, NCF2, ADAMTS13, FGL2, SACS, PLAU, CENPF, GRM5, CAPN10, DBF4, LRP8, PON2, CD200R1, COL3A1, UBASH3A, MKI67, ENO1, BMPER, LRP2
Column: 12864_2013_6386_MOESM4_ESM.xlsx-Network_mole-Network_1
Caption: focus molecules to facilitate and summarize the intermolecular connections (Table 6 and Figures 3, **4**)  Additional file 4: List of focus molecules in gene networks. Gene symbols and Entrez gene names were displayed for the illustrations of network analysis. (XLSX 17 KB)

Genes (35): PARS2, SETX, EPRS1, FANCB, CHTF18, USP27X, SEPTIN3, GEMIN5, RNF168, USP40, USP30, YEATS2, INPP5B, EARS2, KAT5, SEPTIN7, COPG1, UBC, USP9Y, TRIM68, CCDC8, USP34, HELB, DUS2, ATP6V0A2, TMEM106B, ASPM, USP35, PRMT2IP, OGFOD2, ATP6V1E2, ZBTB8A, SEC16A, SNX10, USP48
Column: 12864_2013_6386_MOESM4_ESM.xlsx-Network_mole-Network_3

Genes (28): KIF16B, RSPH14, PPP1CA, ADCYAP1, BRIP1, ST18, KIF18A, SLAIN1, PSEN1, BRCA1, IL4, ZC3H12D, IFNG, NUFIP1, TOP1MT, PDE1C, PDE7B, DNAI7, STAB2, MAPK8, ABCC6, MPHOSPH9, DPP7, DNAH9, ABCA4, MPPE1, DQX1, MYO16
Column: 12864_2013_6386_MOESM4_ESM.xlsx-Network_mole-Network_4

Genes (35): DMXL1, PEX1, DPP7, CSPP1, VPS13C, SPTLC3, SPTLC2, FASTKD1, NR3C1, MICU2, MORC1, XRCC6, C1QTNF4, SPTSSB, ANKRD10, CEP120, KRT12, SETD4, ZNF483, GAL3ST4, STAT3, KRT15, AS3MT, HACL2, DDX51, TEKT4, DLEC1, ABHD2, LRRC8A, CLN6, ZFYVE28, COQ8B, UBC, OGDHL, ABCD4
Column: 12864_2013_6386_MOESM4_ESM.xlsx-Network_mole-Network_5

Genes (32): YWHAQ, UNC79, RPGR, APP, DNAJB14, KLHL32, BCL2L15, OBSCN, IQCB1, CASP3, DNAJC4, SMC3, ULK4, HORMAD1, HSPD1, AIFM3, DNAJC12, IARS2, NEK11, TTPA, TARP, THAP4, TBX22, HSP90AB1, RUFY3, HSPB7, TGM4, OTC, MYLK4, ZC2HC1A, USH2A, DNAJC19
Column: 12864_2013_6386_MOESM4_ESM.xlsx-Network_mole-Network_6

Genes (25): TBC1D30, CD200R1, SLC67A2, OBI1, BRCA2, SLAIN1, NUFIP1, ANKRD10, OTC, SETD4, SACS, DNAI7, MICU2, CGGBP1, STAB2, UBASH3A, CBS, LCA5L, HELB, CTTNBP2, FGL2, FANCB, MYO16, SERPINE3, RPGR
Column: 12864_2013_Article_6386.pdf-1-Gene_symbol

Genes (23): MYLK4, VWDE, CSPP1, BMPER, TGM4, CPAP, CEP192, CCDC13, DLEC1, PON2, ZC2HC1A, EPRS1, CENPF, TOP1MT, SEPTIN7, PRKDC, RNF169, GRM5, XIRP1, USH2A, OBSCN, MTRR, DBF4
Column: 12864_2013_Article_6386.pdf-2-EFHA1

Genes (23): CFAP65, ZNF292, SYNE1, ANKRD44, SLITRK4, CAMSAP2, ATE1, PDE7B, API5, RUFY3, PLAU, KIF18A, LRP2, MKI67, COA8, IQCB1, COL12A1, INTS6L, RBM20, BMS1, ZC3H12D, C1QTNF4, UNC79
Column: 12864_2013_Article_6386.pdf-3-LOC100858112

Genes (22): YEATS2, ABCC6, NR2C2, ABCA4, ASPM, GAL3ST4, GEMIN5, LRP8, GLT1D1, VPS13C, CFAP251, NCF2, RNF168, MSLN, ATP6V0A2, SPTSSB, CHTF18, CAPN10, CRB1, COPG1, TEKT4, MPHOSPH9
Column: 12864_2013_Article_6386.pdf-4-LOC100859900

Genes (19): DMXL1, DDX51, EMC1, BRIP1, SETX, CASS4, SNAPC4, HORMAD1, ENO1, ADAMTS13, TAS1R3, RSPH14, ERAL1, CYP24A1, SEC16A, DNAH9, ATAD5, SLC6A4, ZBTB8A
Column: 12864_2013_Article_6386.pdf-5-USP30

Genes (8): SYNE1, SETD4, ERAL1, GEMIN5, MICU2, EPRS1, STAB2, UNC79
Column: 12864_2013_Article_6386.pdf-6-Unnamed_6

Genes (113): CENPF, ZNF292, BRIP1, DMXL1, UBASH3A, API5, CD200R1, DBF4, CAMSAP2, SNAPC4, INTS6L, CFAP251, ZC2HC1A, PLAU, LCA5L, ZBTB8A, RSPH14, BMPER, SERPINE3, CHTF18, ADAMTS13, MYLK4, OBI1, BMS1, SETX, MPHOSPH9, RPGR, PDE7B, RUFY3, RNF168, NCF2, FGL2, HORMAD1, OTC, MYO16, VPS13C, SETD4, PRKDC, CSPP1, CBS, MKI67, TOP1MT, CASS4, CYP24A1, ATAD5, CPAP, USP30, ATE1, ANKRD44, ABCC6, XIRP1, YEATS2, SLAIN1, COL12A1, CCDC13, DNAI7, COA8, GEMIN5, RNF169, SEPTIN7, TGM4, CFAP65, TBC1D30, MSLN, VWDE, STAB2, SYNE1, SLC6A4, EPRS1, CEP192, DLEC1, GLT1D1, SLITRK4, LRP8, MTRR, CRB1, DDX51, EMC1, SACS, GAL3ST4, ATP6V0A2, LRP2, ERAL1, HELB, ANKRD10, OBSCN, COPG1, RBM20, SLC67A2, DNAH9, BRCA2, TEKT4, CTTNBP2, ENO1, ASPM, C1QTNF4, CAPN10, TAS1R3, NR2C2, NUFIP1, GRM5, SEC16A, CGGBP1, UNC79, ZC3H12D, FANCB, PON2, KIF18A, IQCB1, USH2A, SPTSSB, ABCA4, MICU2
Column: 12864_2013_6386_MOESM2_ESM.xlsx-Name_Function-Symbol; 12864_2013_6386_MOESM2_ESM.xlsx-Name_Function-Symbol_1
Caption: encompassing known- and unknown functions, chromosomal open reading frames, and hypothetical proteins (Additional file **2**)  Additional file 2: Gene name and functions of 139 gene containing amino acid changes showing ≥10 depth counts in SL chicken. Gene symbol, Entrez gene name, cellular location and type were provided. (XLSX 18 KB)

Genes (1597): RSPO3, ATP6AP2, CD3D, RABGAP1L, DENND2B, IQCB1, VWDE, CTSZ, UTP14A, GOLGA1, SOX13, C2CD2, DNAAF10, ANGEL1, TOP1MT, CEP57, ARL13B, GCNT2, MAK, LTN1, BRDT, GNA14, RXFP2, GLIS3, OTUD3, LTK, PCSK5, NCAN, SLC35F5, MOV10, HEXA, NRDC, DBT, CLCC1, CYB5R2, HIVEP1, CD72, ESPN, NCOA2, MAD2L1BP, SOCS4, USPL1, PLEKHH1, PREX1, RALGDS, ARHGAP45, GTF2I, JKAMP, ANKIB1, MMACHC, HDAC7, CDT1, MT-ATP6, DAGLA, QRICH1, WDR90, CLSTN3, FAM13C, EPB42, IGDCC4, NHLRC2, MED14, ZP1, CENPT, YEATS2, RPP30, RANBP2, CA6, NASP, BPTF, RUFY3, NHS, ALPK2, IL15, SDC2, COL14A1, RWDD2A, WNT9A, GOLGB1, GFI1, CMYA5, ERMP1, TRIL, SOS2, CNTN4, RASSF9, MST1R, EPCAM, HTR4, SMG1, MYOF, PTPN7, TMPRSS4, CORO7, TBC1D31, KIF25, RSF1, MUC16, UMODL1, GOLGA5, NOP2, DPP7, NUFIP2, DGKH, RXYLT1, MYO1F, UBQLN4, MTRR, GRM5, KIAA1210, APBA3, DNAH17, RIPPLY2, HMGXB3, LCP2, GJD3, KCTD19, VPS13C, PPFIA1, CHMP1A, E2F7, HSPBAP1, ASIC4, FANCL, GXYLT2, FDFT1, CD180, C1QBP, DDX31, ARSA, FAM149B1, LMF2, TACSTD2, DCAF6, AADACL2, STT3A, OTUD4, PCNX2, NUP210, HES6, FAM149A, RIBC2, SYNPO2L, PGAP6, UFL1, CCDC89, LTF, H1-8, AFG1L, MATN3, RAPGEF2, RIN2, C1QTNF4, UGGT2, OBSL1, GALC, TOPBP1, TOGARAM1, RFTN1, EXD1, FBXO7, HHIP, PNLIPRP3, CYP2W1, DENND2A, SHROOM2, MKI67, UBAP1L, PACRGL, WDR89, ATP13A2, DBH, TOP3A, MLPH, DTX3L, LRRC7, ADAMTS20, NR2E1, GART, COQ3, IL36R, NAA25, ADAMTS12, CEP97, PRDM9, GFM2, OTOL1, BRAF, INTS6L, MMS19, LPIN1, LRRC40, MTUS2, TATDN3, DNAI7, ASPM, CEP43, COL4A2, ARHGEF4, KIF16B, XYLT2, AGTRAP, MPHOSPH9, CAV2, PARP1, KALRN, SRR, CENPP, MAMLD1, OBSCN, GTF3C6, PJA2, DMGDH, COL28A1, PP2D1, TLR6, GCLC, PRAG1, INPP5F, APTX, CRAMP1, SERPINE3, ARAP3, RNF213, PNPLA8, CAPN10, XXYLT1, HPS1, MOV10L1, TYW1, PRMT9, CCDC78, RTN4, CEP95, ZFYVE27, VWA5B2, F2R, PUM3, ULK4, PDGFRA, FASTKD5, PTPRG, RBSN, CUZD1, LZTFL1, DNAJC18, KATNAL2, CAST, ZNF592, ANLN, MTCL1, UTRN, NEK5, KCNK18, CLMP, DHRSX, ATN1, THADA, PIGS, MXD3, MRTFB, CTSC, ITGA8, ADAMTS8, KPNA3, PHGDH, SFRP2, CERCAM, UBASH3A, FMNL1, SYT12, NPAS3, LZTR1, COL12A1, NSL1, TMEM94, ZFYVE19, SLC6A13, PLEKHG1, SPEG, INVS, BLM, MLLT6, DYNC2I1, GPC3, MPPE1, DACT1, ABCA3, PIPOX, ADAM8, TELO2, ADGRV1, DNAH9, BRCA2, RAD51B, ASPA, IL10RA, ZBTB2, FANCG, NCAPG, PDZD2, ARR3, RPAP2, NHERF2, ST14, DDX51, SEMA3E, MUTYH, NCAPD3, PHC1, WWP1, CSPG4, CUBN, GFAP, MIPOL1, CDON, CNKSR1, REPS2, EFCC1, PDE3A, SLC25A38, NCSTN, DNAJC5B, KIFC3, SORL1, VRK3, RAP1GDS1, PAQR7, RS1, PNKD, SESN3, CPO, KLF11, GSAP, ATP10D, CITED4, DPH2, BPNT2, ITPRIP, IFNAR1, BRIP1, UNC13D, FBH1, LRRC46, NOX5, GPRIN3, SCYL2, TNKS, ZWILCH, FRK, SACS, ADAM19, CCN5, KLF5, PREPL, RTEL1, AQP2, SMCHD1, GSDMA, MLN, LEFTY2, RNF34, MACF1, RGS12, DNASE1L2, CHD7, STARD13, CPS1, ABCB1, FAT2, PPP1R3D, PRRX1, MATN4, LONRF1, SYTL2, LMF1, UTP20, GGCT, ALK, PIK3C2B, FAM81B, SFI1, MAML2, SYDE2, CDC14A, GCNA, TMEM116, DCDC2B, LRRC10, METAP2, FAM171B, RUSC2, GLT1D1, SLC4A2, CD83, SLC11A1, ADIPOQ, CFAP251, SCRN2, SHQ1, IQCJ, CDH23, ARHGAP11A, PES1, MSTO1, PLOD1, TOE1, C2CD3, IFT46, UAP1, PRR11, NMUR1, ARMC3, ANK3, PRORP, ZMYM2, EMC1, SLC23A3, RNF216, NTN4, SH3BGRL2, ACAD8, TTC6, DNAH10, GABRP, DYTN, CSF3R, ERP27, FBXO5, HDAC2, DSG2, SDSL, WDR6, CDHR5, PEX26, HELB, TNRC18, TXLNB, KNTC1, COIL, MESP2, EIF2AK2, SPATA13, FBLN2, ATXN1, DCHS1, PIEZO1, ADAM32, UAP1L1, ZNF622, BAHD1, FRAS1, PHACTR4, UNC5A, FASTKD1, TWNK, GAL3ST4, NUDT13, AATF, SLC9B2, DUSP8, CCDC73, TMTC3, ADAMTS13, AP3M2, TMC5, PTPN13, OTC, BRD8, PDE7B, DNAAF5, ANKRD11, AXIN2, MEP1A, SRRM3, MBD4, IGSF10, HIRA, GTPBP6, SLC22A13, SURF6, PAWR, MKRN2, HORMAD1, SERPING1, ESCO2, NOL10, FRMPD4, SHC4, TMEM169, COL7A1, RPGR, FOLR1, MYLK4, ARSG, RGMA, PSTPIP1, MRPL2, PPEF1, ACACB, PIGC, FGL2, NIPAL2, TTC39A, SGSH, NHSL2, COL4A3, RAD54L, TPBG, MFSD2A, RNF32, LRP2, LRRC66, SCML2, UBAP1, TDG, AS3MT, DNAJC1, RCSD1, NOL11, CENPF, NEK3, AVPR1B, CYP24A1, LMOD2, SCP2, WEE1, GRPEL2, SEL1L3, SRRM4, DPP10, LDB1, NBN, NSRP1, ECPAS, PEX1, ANKRD16, ABCA9, LAMB2, MAML3, SLF2, CFAP97, TRAF4, SCUBE2, NUP133, HAND1, PARD3B, ROS1, ARSB, PAH, HKDC1, ZNF414, CNMD, NHERF4, NMI, SLC20A2, DUOXA1, CRYBB2, PHYH, AKR7A2, APP, CCDC149, NFATC1, SLITRK4, RBM20, PRTG, TAP2, GGT7, VWA5B1, PLAU, SI, C4A, LRRK1, CERS4, NHLRC3, DGKZ, PIGN, DEUP1, SH3RF1, FRMD4B, GPHN, KCNC2, SLAIN1, TSGA10, LRP8, AKAP1, EIF2D, ARHGAP39, CGN, ZC3HAV1, ERN1, DNA2, NHERF1, ARL13A, MPDZ, RADIL, VWA1, CR1L, RHD, UPF3A, PPRC1, SLK, GJA3, C7, DYDC1, NEIL1, LAMB4, SLC2A1, CAMK4, NSD1, CLDN17, MRPL39, PICALM, FGG, TTC38, USP24, MYO18A, RTN4IP1, HTR7, TNXB, SLC9A4, DYSF, EXO1, CEL, ERAL1, FMN1, TP53RK, DNMBP, TAF4B, NKX2-5, FGD4, EGF, EPHA10, HIPK3, SSPN, ARHGAP12, FRRS1, NYX, MYO18B, DUS3L, TGFA, GCAT, TTC21B, AK9, CHRDL1, AK7, SNUPN, LRRC15, TPO, DLEC1, REXO1, CYP26C1, ANKRD34B, STXBP1, FAT3, NUFIP1, PECAM1, INPPL1, STEAP2, SUMF2, FAM161A, ZBTB8A, PTK7, MSH2, ANXA10, KDR, WIF1, CCDC57, TLR4, OMA1, SPATA1, SLC28A3, IGSF3, KANK1, HELZ2, ATPSCKMT, SEC31A, RNF145, CHAMP1, LRRN2, PLIN3, SEC16A, TCERG1L, SHROOM3, WDR12, KIAA1217, KCNB2, OXGR1, YIPF3, ZFYVE16, VIRMA, BEST3, ZNF292, GPR155, RNASEH2B, ENTPD2, EPS15, BLVRA, MYLK2, RASA4, FRYL, POLL, KRT79, CRACD, CHRNA10, ZFP92, BMPR1B, THEMIS, NEDD1, KYNU, HSPA13, NNT, A2ML1, RPLP0, TACC2, EPRS1, CD55, COL3A1, ATAD3A, PGC, PPIP5K1, CLMN, UFSP2, MMRN1, NDUFV1, MDGA2, RSPH14, AKAP9, KCNJ11, NPHP4, PCSK9, SLC25A40, PTGDS, TTF2, RNF168, S100A13, C6, LLGL1, ZBTB18, CBX2, PHTF1, TEKT4, NOXRED1, MTMR10, CHTF18, IL21R, CNTN5, UBE2O, RFC1, RNF17, KIF21A, NRROS, ACE, UBA7, COL4A4, TPMT, ZBTB25, TBC1D30, CFAP65, PI16, VPS37C, LRRCC1, PTPRC, ANKRD24, TMEM45B, MYO16, CGGBP1, ZFPM1, CCDC69, SIL1, BBS12, LRP4, COA8, ATP11A, ARID5B, RAI14, CEP162, CTRC, RFXAP, UBN1, ASB2, XIRP1, GLIPR1L2, AOX1, PARD3, THUMPD3, BPIFB6, SMARCC1, AGXT, AZI2, S100Z, TRIP12, PLXDC1, BEND2, LCA5L, ACOD1, CFH, CHIA, COBLL1, TTI1, REV3L, NOL4, FAT4, LAMA5, TH, GDE1, RHBDD2, LAMC1, GFRA2, NXN, DOCK3, CER1, OTUD7B, SLC18A1, ATAD2, NUMA1, ORC6, DTX2, POLR1E, DENND3, WRNIP1, AKAP11, MYBPC3, HOOK1, ZMYM4, ATP8B3, PDE4B, ZHX2, CEP290, EME2, ASTE1, ART4, ZDHHC4, PPM1M, IL20RA, ALG11, ZNF692, PKD1, ESAM, SPINT1, GRID2IP, TGFB3, SSH2, SELE, GTF3C2, QSOX2, NCAPG2, CTC1, TSPOAP1, CD300A, DNAH5, FREM2, ACOX3, C1QTNF6, LATS1, CEP350, PARL, NIPBL, ITGB1BP2, TLL2, UNKL, OGFOD2, SETX, TBX4, EMILIN2, KRTAP19-2, THSD7B, APOB, CD34, MBD5, SLC15A5, TRAFD1, INSIG2, DUSP7, GHDC, UBL7, KLB, GLUD1, CFAP52, ITIH2, SPAG17, TEX9, UPP2, IL20RB, PDE3B, CCK, RNF25, MAP2K5, USP2, JADE1, RAB39B, CKAP2, MTBP, SYTL4, ZNF142, REM1, SOX9, KMT2E, DLGAP5, TMEM207, TEX14, GXYLT1, PSMB4, CCDC82, IFIH1, GOLM1, SLC15A1, ACAA2, NEFM, STXBP4, NUCLEOLIN, RNF4, PON2, MIS18A, DFFA, CD8A, FOXA2, MGAT4B, IP6K3, COL6A6, FASTKD3, UTP4, GBE1, NBAS, PHPT1, CKMT1A, CSNK1E, SEC61A2, LDLRAD1, C4BPA, PRSS3, HDAC10, SPICE1, DOCK8, LEMD2, ENO1, EFCAB5, SLC39A12, MOCS1, SARDH, SLC6A4, SEMA3A, SH3TC2, ACP6, SLC68A1, LRP5, GLCE, TRIM69, PYCR3, ALG10, SLC16A7, FAM124B, CDH20, ATM, ABCA7, ATP5F1B, AFTPH, MX1, NES, PAFAH2, SYNE2, ZNF800, UNC79, FBXO34, SPIDR, LPL, LYST, PLA2G5, ZNF830, CYP2C18, URB2, IL12A, AFF1, RMDN2, CEP192, TBCCD1, SETD4, PPM1E, AIRE, MILR1, FOXI1, EEIG2, SARAF, PPARGC1B, MCUR1, TMPRSS9, SLC26A11, TGM4, GLRB, DDX55, EPC2, BTBD8, TACC1, SEC62, ACBD5, SOD3, AGMO, NLRC3, AKIRIN2, FRMPD3, CLDN22, RIMS2, KIF18A, ADAMTSL3, PRKX, ZHX3, CCDC63, DRD4, GLMN, NCAPD2, EDA2R, PARS2, ARHGEF19, JAK1, CHCHD7, A2M, SPG11, BPIFB4, HS6ST2, ICE2, CCDC107, RWDD2B, AOC3, TNFRSF18, PTCD2, LGALS4, ANO6, CFAP43, MYO9B, PEPD, BSN, TNMD, GPR68, LRRC72, KHDRBS2, OFD1, ZNF839, ADAMTSL1, DRC4, SETD2, LACC1, GJD4, CPAP, SLIT1, CCNF, ZC2HC1A, MBL2, RB1, ING3, SPAG1, SCARF1, PALLD, ANKS1B, AKAP6, SEZ6, SLC26A7, SEC11C, MAST3, ZNF438, BCAN, ANKRD42, ZAP70, PARP4, ASNS, KIF3B, ABCG8, ZIC2, DBNDD2, SYNE1, CCDC141, ASTN1, PHF3, ST6GAL1, UTP25, FILIP1, PTPN14, KIAA0319, KIF13B, RPH3AL, FKBP9, TCOF1, AADACL3, ACTL9, PGM3, KNL1, PLCD4, NFE2L1, MRS2, MBOAT4, PLXND1, AMDHD1, NPTXR, UBE3D, TRAPPC8, HIP1R, ZBTB42, CDC20B, NCLN, NCF2, GEMIN5, UBXN6, COG8, DIAPH1, PCSK1, LTBP2, ST6GALNAC2, FGB, ZCCHC14, CNGB1, SURF2, RHBDD1, SLC37A1, ITGBL1, CENPQ, FOLH1, ADAM22, LAMA3, NR3C1, PRKDC, LUZP1, KLHL18, RPRD2, ATE1, SETDB1, PTPRQ, MELK, RMND1, PLEKHG5, SNAP91, TJP3, ASTL, ABCC6, PLCD3, NMNAT3, VWA3B, FZD6, OTOGL, AMBRA1, ALPI, LYG2, CRYBA2, ANKZF1, AMT, OTOP3, POLR1A, BOC, GABRD, LATS2, MTUS1, ARHGAP32, SIRPA, TYW2, DHRS12, PLEKHA2, SORBS1, ENGASE, EPG5, TCTN1, CALCOCO2, SNCAIP, TOPORS, VIL1, RASAL1, FOXP1, TRMU, NEIL2, DICER1, PALB2, RAB3GAP2, MAFG, WFDC2, GSE1, CHRNG, ADPRS, CNGA4, TRIM59, ATPAF1, SKA3, ABHD11, TRPC7, BAHCC1, CD5, PDCD2L, ABCA4, TUBD1, OASL, UPK3BL1, RPS11, GAA, WDR64, CTTNBP2, GOLGA3, SBF1, ZDHHC5, MINDY4, AKAP13, AKAP17A, RGS13, MTHFD1L, METTL21C, USH2A, ZNRF4, GRAMD4, CCDC93, LAMC3, GTSE1, PROS1, ADCY2, KLF6, FANCB, CADPS2, AMER1, EIF4ENIF1, NEB, PITRM1, VPS8, RSPH10B2, APOA5, GPN2, VAV3, MLLT10, REST, CCDC125, CASP8AP2, API5, BCR, CEP20, CHD9, RALGAPA2, KLHL23, SLC4A5, CD3E, EIF4G1, MASP1, SBF2, STRIP2, ZSWIM3, HSPG2, BMPER, SLC33A1, ABCC10, ST6GALNAC1, MMP9, SPON2, RTTN, MYH7, TECPR1, TCF12, NRP2, F5, SAAL1, ABCA5, CFAP70, PRICKLE2, C1QTNF1, BMS1, RASGRF1, GTF2H3, NHSL3, LEMD3, ASXL2, LIPT1, PLXNC1, DHX29, TRHDE, PTGER2, CSPP1, CAPS2, LRRIQ4, ACOT4, GJA5, TAS1R3, WT1, SERPINA10, SYNJ1, CAMSAP2, PSMA1, GIMAP1, ZC3H12B, BTBD17, FMN2, PYGL, POLK, FOCAD, MIEF2, SMARCAL1, MCAM, MAPK15, NAALAD2, SH3D19, BAAT, STAU1, KIF12, IBSP, SALL4, LCT, FANCA, PARP16, ANAPC1, GON4L, AADACL4, PPP1R1C, ATG2B, NPAT, IKBKE, CD80, DZANK1, CADM1, PITX2, LDB3, CDHR2, GSTCD, NFX1, EXT1, ZNF609, SYCP1, SYCP2L, EGFL6, GRAMD1B, FBXW7, BLTP3B, PLK2, SLC51B, PIP5K1A, IGLL1, INPP5J, MRPL10, DUOX2, CTSB, ASCL4, EIF4G3, IFT74, SLC2A10, AHCY, ANKRD28, CRNN, TNFRSF21, SEZ6L, TRIM39, KRT80, OXSM, ZC3H12D, LARP1, PDE6C, TET1, PRLR, SNAPC4, GAS6, TTC4, NDUFS1, INPP5D, MDN1, GLIPR1, MYCBPAP, BLTP3A, HERC3, SLC16A4, ANKRD10, DOCK1, EXOSC2, AKAP12, GLRA1, RUFY4, ATR, CIP2A, SEC22C, DYNC2LI1, MYO15A, ADARB2, NPFFR1, APOH, SVEP1, MYO1G, ISX, CD40, FAM131B, FBLN7, ITFG1, TSLIG3A, DPH7, RANBP3L, NR2C2, AGAP3, RARS1, CNTLN, BAALC, RSAD2, TFEC, FGD6, MYO5B, SLC38A3, DDX60, ADAMTS5, NID2, PWWP2B, KIF6, VSX1, OGDHL, SPTY2D1, MCF2L, LAMA2, PCYOX1, NUP210L, GLB1L, SPEN, ETS2, MUL1, CYB5R4, ATP2B1, VPS13B, MOS, COL17A1, KLHL38, KBTBD11, MMP11, CDK5RAP2, CCDC66, SCYL3, ZNFX1, WNT8A, VLDLR, MANBA, TGS1, LRRC59, SLC67A2, HELZ, KIF14, CAMSAP1, LAMA4, ZMYND19, ETV7, CRP, MMP17, ARHGAP44, ZNF318, USP47, WIPF3, GPR176, CCDC13, LGALS1, SLC17A8, PIGV, GEMIN4, CBS, ABCA12, CRB1, FAM151B, TMCO4, UBR5, TGFBRAP1, RBP7, ABHD13, STAB2, CALHM6, FAM124A, CASS4, NEU3, QSER1, DMXL1, NIF3L1, CCDC122, DNAH12, MPL, ANPEP, STK32C, DDX10, TERB1, CLRN3, APOLD1, TNFRSF1B, SIGIRR, RETREG2, TERF1, RFX4, RIF1, BEAN1, MRPS26, NEFH, CELSR1, CUX2, SLITRK3, MSLN, CD200R1, ZFAND4, UIMC1, SH3BP2, MRPS18A, MASTL, DOP1B, ATP13A5, AGBL5, MKX, DNAJB14, PCLO, FAM204A, TNFAIP6, IARS2, FER1L6, PCCA, NUP88, MID1, SELP, C1QTNF2, NOM1, BLTP2, INTS12, TAF1, SLX4, SCRIB, CNN2, ZNF467, FCGBP, GNAI2, TECR, TGFBR3, ADAMTS7, SLC7A4, EXD3, F8, CDX4, CARMIL1, MICAL1, TTN, USP30, BCAR1, CDH18, HAL, GOLPH3L, WFDC8, NACAD, MICU2, BOLL, NDC1, BPIFC, NUP205, NELL1, CHD6, DNAH3, SGTB, GBP7, SYBU, NBEAL1, CHGA, AGBL2, KNDC1, MEGF6, MAMDC2, SVOPL, PML, EMILIN3, MYSM1, CERKL, PCDH15, AMMECR1L, MYO7B, WNK1, ANKRD44, TMPRSS7, GTF2A1L, CCDC112, RBM41, EGFL7, FREM1, PCDH18, SLF1, SACK1C, SPO11, MXRA5, KLF8, PTPRB, TOX3, TPRG1L, RNF169, ATP6V0A2, COPG1, CYP20A1, TSPAN32, COL4A6, MPHOSPH8, SERPINB12, IGSF9, CHD2, ATAD5, KIF13A, MYOM1, GEN1, TECTA, CDKN2AIP, CD44, OSGIN2, KIF26A, ACSF2, ZNF654, RFXANK, TSPAN2, PCDHA2, CCDC148
Column: 12864_2013_6386_MOESM1_ESM.xlsx-SNPs_in_CDS-Feature_Name
Caption: Genome sequencing of pooled DNA from **1**  Additional file 1: List of 3518 SNPs to induce amino acid changes in SL chicken. (XLSX 432 KB)

Paper: PMC4152579
